Paper: PMC12422577
Gene lists read by software from the paper's tables and supplementary files (Rummagene). Names were converted to human gene symbols, whatever the organism studied; row order is not kept.

Column: AJA-27-598.nxml-Table_S5-symbol
Genes (58): ABCB10, ARHGAP35, ARL4C, ATP8B1, BICC1, C6, CADPS2, CDH3, CENPX, CHD2, CLEC4C, CPVL, CTNNA2, CTSL, DGKZ, EPS8L1, FAM174B, FN1, FOXH1, GABARAPL1, HES1, HOMER1, HPN, JARID2, KAT2B, LMX1B, LRBA, LY6E, MAP4K3, MED1, MOB3B, NCOR2, NEO1, OPA1, PBX1, PLS1, PTBP1, RASA3, RPF1, SATB2, SGK1, SH2D4B, SH3BP4, SLC1A5, SLC2A3, SLC5A11, SLC7A2, SNX9, STRADA, SUCLA2, TAF4, TNRC6A, TULP3, UBR3, WDR70, XAB2, XPO1, ZNF217

Column: AJA-27-598_Suppl12.pdf-0-ENSG00000252765
Genes (17): ABCB10, AGBL4, AXDND1, BICC1, CACNB2, CAMK1D, FRMD4A, HPSE2, HS2ST1, KCNIP2, KCNMA1, PBX1, ROR1, RPF1, RUMY4, WASHC2A, ZNF644

Column: AJA-27-598_Suppl12.pdf-1--
Genes (17): ACSS3, CLEC4C, DNHD1, ETV6, FNDC3A, FOXN3, LRRC4C, MDGA2, MGAT4C, NBEA, SLC2A3, SLCO1A2, SPMIP11, SUCLA2, TAS2R14, TULP3, XK

Column: AJA-27-598_Suppl12.pdf-3-ENSG00000274748
Genes (17): ARID3A, ATP8B1, BCAS3, CARD8, CTDP1, DPF1, DPP10, FOXK2, MED1, MYCBPAP, MYO9B, NLRP1, PRTN3, SLC1A5, STX8, UTP6, ZNF536

Column: AJA-27-598_Suppl12.pdf-4-NOC2LP2
Genes (16): ABHD12, AP1S3, DNAH6, FN1, GRB14, LRP1B, MAP3K20, MAP4K3, MYT1L, NYAP2, RAPGEF4, SCN9A, UBR3, WFDC11, ZNF217, ZNFX1

Column: AJA-27-598_Suppl12.pdf-6--
Genes (20): CADPS2, CNTNAP2, CPVL, DGKB, EYS, FARS2, GFOD1, HLA-DRB1, HOMER1, IMMP2L, IPCEF1, KCND2, LYRM2, NRCAM, PRKAG2, PRKN, PSG1, SGK1, SNX9, SRPK1

Column: AJA-27-598_Suppl12.pdf-7-ZPBP
Genes (22): ABCB1, ADAMTSL1, CSMD1, CSMD3, CTSL, DACH2, FOCAD, GLIS3, GRIN3A, MAMLD1, MOB3B, P2RY8, PCLO, PEBP4, PXDNL, RAPGEF1, RP2, SLC7A2, TYW1B, XG, XK, XKR6
